Paper: PMC7562812
Gene lists read by software from the paper's tables and supplementary files (Rummagene). Names were converted to human gene symbols, whatever the organism studied; row order is not kept.

Column: Table_1.doc-0-Antigen
Caption: Monoclonal antibodies (mAbs) used are listed in **Supplemental Table S1**  Click here for additional data file
Genes (7): IL4, PDCD1, CD4, CXCR5, VCAM1, ICAM1, CD2

Column: Table_4.xlsx-pairedTtest_healthy_CTRLvsTLp00-Supplemental_Table_S4_Differentially_expressed_genes_between_FL_R5-PD1dim_and_Tonsil_R5-PD1dim_subsets
Caption: expressed genes between tonsil and FL LN R5-PD1dim: 47 upregulated and 38 downregulated genes (**Supplemental Table S4**)  Click here for additional data file
Genes (74): CASR, AGPAT4, IKZF2, HLA-DPB1, LDLR, AGPAT5, TNFRSF9, ARHGEF28, BCL6, CEP152, GRAMD1B, MERTK, RETREG1, TIAM2, NF1, HLA-DRB5, LMO3, TIGIT, PLEK, EFNB2, HMOX1, F2R, HNRNPH1, CAV1, MAP3K4, PAWR, RASGRF2, HLA-DMB, HLA-DRB4, RRP12, APOBEC3D, AIM2, GZMK, PACSIN1, CRTAM, FCRL3, HLA-DQB1, NETO2, SSH2, PRLR, HLA-DRB1, CCL20, EOMES, LMO7, PPP1R10, CDKL2, SMARCA2, ST6GALNAC6, CCL4L1, HLA-DRB3, IL23R, EXT1, SLFN11, SREBF2, TNFSF9, CCDC22, FURIN, MCOLN2, CDHR1, PVALB, CYCS, BACH2, HLA-DMA, PLXND1, PCDH1, ENPP2, PTPN13, AFF3, TMEM154, EIF4B, TENM1, LCP2, IL10RA, CCL4

Column: fimmu-11-559866.nxml--Gene_Symbol
Caption: recruitment of CD4+ activated T cells expressing CCR1, CCR2, CCR3, CCR4, CCR5, or CXCR3 (**Table 1**)  Selected genes upregulated in FRC-like cells (FRCLs) compared to uncommitted tonsil stromal cells (TSCs)CD74CD83ICAM1IL15IL33IL6
Genes (6): ICAM1, CD83, IL33, IL6, CD74, IL15

Column: Table_2.doc-0-Gene_symbol
Caption: or amplified with Ovation Pico SL (Nugen). For quantitative RT-PCR, assay-on-demand primers and probes (**Supplemental Table S2**)  Click here for additional data file
Genes (39): TNF, IFNG, MAF, ICOS, CASC3, IL17F, NRP1, ITGB2, LY9, CXCL13, TNFRSF4, SELPLG, FOXP3, SH2D1A, AHR, IL10, SLAMF1, IL4, TBX21, BATF, B2M, TNFSF13B, NOTCH1, BCL6, IL21R, IL21, NOTCH2, SELL, IL2, ITGB1, IL22, PRDM1, POU2AF1, CXCR4, STAT3, IL17A, SLAMF6, STAT4, GPR183

Column: Table_3.xls-pairedTtest_healthy_CTRLvsTLp00-Supplemental_Table_3_List_of_genes_significantly_overexpressed_in_FRC-like_cells_FRCLs_compared_to_uncommitted_tonsil_stromal_cells_TSCs
Caption: segregated TSCs and FRCLs (Figure 1C). We then focused on genes overexpressed in FRCLs (**Supplemental Table 3**)  Click here for additional data file
Genes (684): MRPL17, SPCS2, CNDP2, WDR1, CGAS, TTC39B, NCAPG, ETNK1, CLDN12, CDK2, ERAP1, TDRD7, ABTB2, INO80C, PNO1, POU2F2, MYBL1, COL7A1, EPHA2, BACE2, GCLM, GRIPAP1, FAM241A, HLA-F, MSTO1, NIPA1, S100A3, SLC35G1, PCYT1A, RFX5, HHEX, LACC1, BTN3A1, APOL1, ABHD2, MEOX1, COL13A1, HYOU1, CBR3, EXOC6, MRPL14, PTGDR, PIK3CD, TVP23B, KCNK2, EHF, MACROH2A2, USP31, TRMT6, SHB, MAPRE1, RND3, SEC11C, CCNB1, IFIT1, H2BC21, MAP3K5, OAS1, PAICS, TFPI, RAB8B, TNFRSF1B, TMEM132A, AOC3, NAMPT, SMPD2, SCO2, HBEGF, RNF145, RALA, C5orf24, TMEM200C, BIRC3, SLC15A3, FAM107A, MAD2L1, BTN2A2, CADPS2, GADD45A, SLC20A2, NCEH1, STK26, ADGRL4, MKLN1, RRM2, IL15, IL1RN, LIMCH1, SAMD9L, EIF2AK2, SYT11, TMOD1, DEPDC1, CLIC4, BHLHE41, SLC35A3, FAIM, BMPER, ADAMTS6, HCLS1, EPSTI1, ITGB1BP2, G3BP2, CEP55, MRPS28, CD83, PUS1, AIFM2, GK, LTAP1, BST2, TAP2, EIF5A, CIMAP1B, MYOCD, QPCT, NINJ1, CFH, DPY19L1, ELOVL6, IL27RA, LYPD6, IFIH1, PSMB8, RRS1, IL32, STAP2, BTN3A3, BTG3, TMEM87B, DHDDS, ENTPD7, UXS1, APOLD1, CSTF3, CXCL8, SHCBP1, MEI1, PDXK, E2F7, IRF7, CDK15, HNRNPDL, ARHGEF28, TNFRSF10B, UBE2T, UTP15, DRC8, TNFAIP3, RASD1, NFKBIE, INHBE, LRRN3, NFKB1, CASP1, PLAUR, SLC28A3, NCOA7, STXBP5, CHST7, PIMREG, RFC2, IFI44L, RSPO3, GTPBP4, GP1BA, FUT4, TMEM205, SEH1L, STAM2, FST, SAMHD1, CDC42SE2, RTN4IP1, TOX4, KIRREL3, SLFN5, GFPT1, SEC23B, JAM2, NRP2, GGH, BLZF1, NEK2, ORMDL2, RRAD, PATL1, CXCL3, PSMB10, PSMB9, TSPAN2, PMAIP1, HJURP, IFI6, SOCS1, SSR3, RECQL, FANCD2, PNKD, PLK3, HNRNPH3, CANX, DPYSL3, TRIM37, BUB1, GJC1, BRIP1, APOL3, ERLIN1, COXFA4L3, GK3, BIRC5, NUCB2, CCDC81, CADM1, BTN2A1, GFRA1, SLFN12, PSMA7, INSIG1, GNPTAB, CHAC2, CFB, PPIF, LAMC2, ERN1, MSC, BHLHE40, NFKB2, STARD4, LIN52, ABCG1, IFI35, BCL2A1, ROBO1, HLA-G, WWC1, IRAK2, IFIT2, PTGES, GTF2H3, LGALS8, COA7, SLC39A8, RAB29, TIFA, ERAP2, CFLAR, MMP12, PDIA4, PTGER3, TRNT1, INTS13, SQOR, PANX1, CIP2A, ALDH1B1, C3, SLC35F2, AK5, KCNJ15, LIF, CXCL5, KIF21A, SLC7A2, ZEB2, RFTN1, OAS3, LRIG1, TNC, TAPBP, SVIP, IKBKE, ISG20, FILIP1L, HDX, GBP1, PDS5A, NANS, STYK1, NLRC5, IER3, ADAM12, SLC25A13, TMED2, PTP4A1, PIGW, WTAP, TRIM16, RNF144B, BPGM, CD74, RNF114, FRMD4A, RSAD2, TMEM165, SLAMF8, IL13RA2, KLHL7, HLA-C, PLAU, SAMD9, PPP2R1B, MICAL2, GMPR, CCL11, AKR1B1, ASAH2B, STAT1, CDKN2B, TMA16, CTPS1, EBI3, KYNU, KIF23, ANLN, CD58, NFE2L3, LYN, TSN, IL7R, GFM1, RHBDL2, BCL2L2, ST6GALNAC5, ICAM2, SLC7A11, SLC25A28, G0S2, HNRNPH1, DDX60, COL8A1, ZBTB21, NFKBIA, ZNF267, MARCHF3, LPXN, ANP32E, AMMECR1, RNMT, ACSL5, INHBA, MTSS1, DTL, HDAC9, CCBE1, JPH2, FGF2, RBM33, SELENOK, KIF4A, PDPN, GOLT1B, ARMC8, FKBP11, IL24, CALHM6, PPP3CC, MMP3, AKIRIN1, SELENOI, CTSS, RGS20, BICD1, PARP14, PNPT1, NMI, ZSWIM5, TRIM5, DHFR, PIM3, C1QTNF1, SLC33A1, DRAM1, TNFRSF12A, IL6ST, HCCS, DNER, IFI44, TNIP1, AGPAT5, LSS, RIGI, TRIM47, SLC2A6, IFIT5, GPRC5B, RBM28, DNAJB4, PPP4R3B, GEMIN2, FOSL1, PML, DUS4L, DR1, TYMP, TLR3, HSD11B1, SPCS3, CISD2, CDK6, PTGR2, G3BP1, MYO10, TMEM106A, PTBP3, F3, PDLIM4, AMPD3, TGFB2, FAM110B, ENOX2, COMMD5, HEY1, CDC20, ZBTB46, TNFRSF10A, RALB, YRDC, NUDCD1, MOXD1, GCA, SLC22A4, NCKAP5, BAG1, ACSL4, GRIA3, KRTAP1-5, H2AJ, CLN6, NOP16, IL6, BOK, CD274, ENOSF1, LACTB, RBKS, C8orf34, SOAT1, BUB1B, IRF1, SERPINB2, ELOVL2, CDH2, SMIM13, COTL1, AGTRAP, USP54, SLC41A2, TRPC4, MX1, LIFR, MPP4, HDAC8, POMP, CREB3, HLA-B, NRG1, IQCK, SQSTM1, PARP12, ITGB3, ABRACL, CCL5, MYDGF, CXCL10, TLR1, IFNAR2, KLHL5, TENT5C, HK2, PHLDA2, RCAN1, FKBP14, USP40, VPS37C, BMAL1, TCIM, GBP2, EBP, FEN1, USP43, CENPK, BMP2, PLEKHB2, PBDC1, BPNT2, USP18, ATP2B1, NPAS2, ATP8B1, GALK2, TRAF3, TRIP13, IL33, PLA2G4C, ITGB1, BAMBI, ARFRP1, TPM3, ISG15, NBN, MLKL, MYEF2, HERC6, SPTLC2, P4HB, CMPK2, MPZL1, SQLE, HINT3, IFIT3, ABI3BP, BTN3A2, SLC52A2, RASGRP3, TAF13, SRPRB, KIF14, TM4SF1, RASGRF2, SLC50A1, ICAM1, NSD1, NAV3, TNFAIP2, SLC39A14, FUBP1, YIPF4, SLC11A2, GLRB, TNIP3, CHM, NEDD9, NAB1, CCL7, IFI27, SLC2A3, MT-ND6, TRIM14, MSRB3, TEK, DNAJB9, XIAP, C3orf52, TRPA1, PNN, MX2, IL15RA, DGAT2, PDGFC, TNFSF4, P3H2, MB21D2, NSFL1C, OAS2, UBE2J2, CCL2, WDR89, MTHFD2L, DLGAP5, MELK, RALGPS2, GOPC, RPP40, IRF9, ABCG2, CH25H, HERC4, FRMD3, USP13, BMAL2, CACYBP, GSAP, ECT2, INTU, SLC16A4, UCHL3, MFAP3, PIWIL4, NDC80, RELB, CD82, DCBLD1, SPOCD1, LPAR1, PNP, RIT1, FUS, USP53, TPMT, PDE5A, PLOD2, ARAF, PRC1, GEN1, TBC1D12, SERPINE1, SP100, LRP12, TNFSF15, FICD, TMEM217, NET1, HMGCS1, PDLIM5, TAF1A, FH, CYLD, MTAP, NIP7, TRABD2A, PCGF5, M6PR, SPHK1, ZNF670, CENPN, CRELD1, MME, LARP4, CEMIP2, PPM1K, MAGOHB, HYCC1, B4GALT1, GATA6, FJX1, GPD2, APOBEC3B, PEX13, CXCL2, PDCD5, CLDN1, MMP1, SIRAL2, NEDD1, PBK, XAF1, QSOX2, TIMM17A, CTSK, ATP13A3, HAS2, CDC23, CTH, RHBDF2, BID, OSTM1, ANTXR1, ESPL1, SPTLC1, ETS1, BDKRB1, NUBP1, SRSF3, PPIL1, LAMB3, MPC2, MOB3C, PPP1R12B, CA12, TIPRL, DNAJC10, LAP3, GCH1, PAPPA, CMAS, PTPRJ, PPP4R4, MTMR2, TMEM62, C11orf96, ITGA2, TNFAIP6, RASGRP1, PRMT1, RFT1, SYNGR2, CXCL6, TAP1, TMEM178B, UGP2, STAT4, TAF4B
